Paper: PMC9296578
Gene lists read by software from the paper's tables and supplementary files (Rummagene). Names were converted to human gene symbols, whatever the organism studied; row order is not kept.

Column: 41598_2022_16620_MOESM1_ESM.docx-0-Gene; 41598_2022_16620_MOESM1_ESM.docx-1-Gene
Caption: excess of cases versus controls with variants in all these tests (see Supplementary Tables **S2**)  Supplementary Information
Genes (24): GMPR2 ITGA4 FAT3 TENM3 GLP1R CCDC50 IL16 DMRT3 CEACAM18 TTC21A R3HCC1L NFRKB ZNF189 ITGA8 GPR179 IMMT SLC3A1 LY75 SEC16A DPEP3 SLC22A16 CD1B HPS4 A1CF

Column: 41598_2022_16620_MOESM1_ESM.docx-2-Gene
Caption: excess of cases versus controls with variants in all these tests (see Supplementary Tables **S2**)  Supplementary Information
Genes (23): SLC22A16 GPR179 SEC16A ITGA8 FAT3 TTC21A CCDC50 SLC3A1 R3HCC1L ZNF189 TENM3 CEACAM18 CD1B DMRT3 IL16 ITGA4 GMPR2 IMMT GLP1R NFRKB DPEP3 A1CF LY75

Column: 41598_2022_Article_16620.nxml--Gene
Caption: compared to 11 in controls (uncorrected p value = 0.04, Fisher-exact one-tailed test) (Table **5**)  Statistical analysis for all selected genes in the replication cohort with potentially protein-altering SNPs with MAF ≤ 1%A1CFCCDC50CD1BCEACAM18DMRT3DPEP3FAT3GLP1RGPR179HPS4IL16IMMTITGA4ITGA8LY75NFRKBR3HCC1LSEC16ASLC22A16SLC3A1TENM3TTC21AZNF189
Genes (23): IMMT SEC16A ZNF189 CEACAM18 CD1B ITGA8 NFRKB TENM3 GPR179 GLP1R IL16 DPEP3 A1CF LY75 FAT3 HPS4 SLC22A16 CCDC50 DMRT3 R3HCC1L SLC3A1 TTC21A ITGA4
